Paper: PMC11644231
Source: Rummagene, which extracts columns of genes from supplementary tables. Genes are given as human symbols even where the study used another organism, and not in the table's order.

Column: nutrients-16-04202.nxml-Table_1-Gene
Genes (10): ABRAXAS1, BRCA1, BRCA2, CDKN1A, FANCA, FANCD2, FANCE, KDM1A, NBN, XPC
